Gene lists read by software from the paper's tables and supplementary files (Rummagene). Names were converted to human gene symbols, whatever the organism studied; row order is not kept.

Genes (14): ABCF1 ANAPC5 ATP6V1C1 CORO1C DOCK7 FBXW11 FOS HCRT PAPOLA PREB PTDSS1 RTCB TOB2 XBP1
Column: v1.xml-TABLE_3-SpMGS

Genes (15): AIF1L ATP1B1 BHLHE22 CDC50B CXCL12 DPEP1 DSP ELN FOLR2 GNAI1 HEPH KLF15 LUM TGFB1I1 TSC22D3
Column: v1.xml-TABLE_3-EMGS

Paper: PMC2866744
